Paper: PMC10243915 (part 11 of 17)
Source: Rummagene, which extracts columns of genes from supplementary tables. Genes are given as human symbols even where the study used another organism, and not in the table's order.

Column: uxad037_suppl_supplementary_table_s1a.pdf-76-FLVCR2
Caption: the pSS group compared with the control group, which are shown in Fig. 1A, **Supplementary Table S1**  Click here for additional data file
Genes (26): GLI4, FOXI3, GTF2B, CDH9, KRABD2, GSDMD, TNS3, SENP8, BRI3, CUTA, NUP37, CCDC88B, SLC25A46, SLC16A12, EEFSEC, C6orf15, CTCF, PURG, SORBS3, ALPP, BDH1, CFAP74, DCAF6, GNB5, RNF167, UBE2T

Column: uxad037_suppl_supplementary_table_s1a.pdf-77-CYB5D1
Caption: the pSS group compared with the control group, which are shown in Fig. 1A, **Supplementary Table S1**  Click here for additional data file
Genes (29): PRPS2, MARK2, RAF1, SLC10A7, AKIP1, PDCD6IP, RDX, SMG9, MRPS21, KRAS, ZNF185, TEN1, ILRUN, C1orf94, PRDX2, ZNF471, ARRB2, BMAL1, ADGRA2, STK32C, DHX36, MYL7, KLHL21, IFT20, PGM1, OR4P4, DPH1, KIF11, CCL15

Column: uxad037_suppl_supplementary_table_s1a.pdf-78-LOC643637
Caption: the pSS group compared with the control group, which are shown in Fig. 1A, **Supplementary Table S1**  Click here for additional data file
Genes (29): GJA8, LYPD1, ANG, GFAP, ABCC5, STAP1, PLCD1, LPCAT4, KCTD16, CDCA2, ARHGEF19, CA11, HMOX1, ZNF653, URGCP, OSBPL1A, NQO2, CHORDC1, MRTO4, SLFN5, CHRNA7, PTBP3, HOXB7, EOMES, SRRD, MARK4, ABHD3, EVI2A, TMEM244

Column: uxad037_suppl_supplementary_table_s1a.pdf-79-LOC728111
Caption: the pSS group compared with the control group, which are shown in Fig. 1A, **Supplementary Table S1**  Click here for additional data file
Genes (29): DGAT2L6, RASGRP2, PVRIG, NOTCH1, DFFA, MSN, IFNA6, ZNF860, DGLUCY, STMN3, PRMT2, RAG2, CD248, HSPA1L, UBE2V2, DEPDC1B, TULP3, ATF5, MIER2, HTR1A, EIF5, POLD2, GALC, SPATA31E1, CTDSP1, ZNF343, CCDC174, TMEM38A, OPN1SW

Column: uxad037_suppl_supplementary_table_s1a.pdf-80-AHI1
Caption: the pSS group compared with the control group, which are shown in Fig. 1A, **Supplementary Table S1**  Click here for additional data file
Genes (32): FCER1A, TOR4A, CPPED1, FAM216A, TMEM215, TNFSF8, RITA1, HNMT, NUCLEOLIN, ERI1, STX11, IL17RD, EIF5A2, FAM156A, KCTD20, PCNX1, CD6, POLH, FCGR3A, CYRIB, PGD, DYNC2H1, SACK1B, CAVIN1, SPTBN1, LAMA5, SLC49A4, SYK, UCHL3, MAN1C1, TTC13, ZNF589

Column: uxad037_suppl_supplementary_table_s1a.pdf-81-SCFD1
Caption: the pSS group compared with the control group, which are shown in Fig. 1A, **Supplementary Table S1**  Click here for additional data file
Genes (28): SIGIRR, DUSP28, FSTL3, TTC9, ENPP5, E2F8, ARRB1, INTS15, CHST7, GTF2F2, KLF15, TINF2, RDH8, AOC2, PGBD1, TSPYL1, TBC1D22B, OPN3, GKN2, CLEC2B, RBM38, SEC11C, FOCAD, SDSL, HHEX, DSN1, RRS1, GABBR1

Column: uxad037_suppl_supplementary_table_s1a.pdf-82-ATXN3L
Caption: the pSS group compared with the control group, which are shown in Fig. 1A, **Supplementary Table S1**  Click here for additional data file
Genes (29): NFKBIA, DNAJB7, DDX53, PIGO, ABHD4, DHDDS, CACHD1, PUF60, MYBPC3, ZNF428, TRPC1, UPF3B, MPLKIP, ASIC3, KCNK5, CDC7, BOD1, SLC37A4, ADNP2, PRR27, ZGPAT, RFFL, PANX1, GPR135, PPARG, NMT1, HOXA9, SEPTIN6, INTS1

Column: uxad037_suppl_supplementary_table_s1a.pdf-83-ZNF134
Caption: the pSS group compared with the control group, which are shown in Fig. 1A, **Supplementary Table S1**  Click here for additional data file
Genes (28): CCDC110, CNPY2, STK10, HPSE, REEP4, HIGD2A, TPM2, PRAMEF6, HNRNPA2B1, ENTPD5, CAMK4, STON1, BORA, BTBD6, LARP7, PHIP, EID2, RCN1, CORO1A, CIB2, HMGN2, H2BC9, ARHGAP30, LCK, HLA-G, S100B, CRYL1, FKBP5

Column: uxad037_suppl_supplementary_table_s1a.pdf-84-C14orf124
Caption: the pSS group compared with the control group, which are shown in Fig. 1A, **Supplementary Table S1**  Click here for additional data file
Genes (29): KANSL1L, RNF115, PRKRIP1, SLC16A13, U2SURP, C5, KHDRBS1, ASTN2, ZNF304, HMGN5, RPL23A, SCNN1A, NPAS2, DENND6B, ANKRD37, MICALL1, INHBA, PSMA6, PHYH, SNTA1, SENP2, PHF12, TSSK2, HIC2, PKD1, TRPV3, APBB1IP, RASSF2, SLC15A3

Column: uxad037_suppl_supplementary_table_s1a.pdf-85-LOC440055
Caption: the pSS group compared with the control group, which are shown in Fig. 1A, **Supplementary Table S1**  Click here for additional data file
Genes (32): FSD1, AQR, SNIP1, UCHL1, ST3GAL4, RBBP9, ABTB3, CCNH, CSF1R, LIN7C, SELENOS, CNR1, BCL9, DCTD, PGAP3, HPS6, AACS, CRYBB3, ATG3, GPR65, INPP5K, ZNF808, HMGCR, ZNF526, HYAL4, ZNF217, BORCS6, PRLH, KRTAP4-7, PPP6R1, BBS1, SKAP1

Column: uxad037_suppl_supplementary_table_s1a.pdf-86-KIAA1922
Caption: the pSS group compared with the control group, which are shown in Fig. 1A, **Supplementary Table S1**  Click here for additional data file
Genes (28): PI16, MRPL10, STAR, PMAIP1, PLEKHF1, CEBPZ, AIFM3, MCOLN3, LSM12, AMTN, SAMSN1, FLT3, CD14, ACTR1A, DYNAP, ATP5F1B, PLVAP, CASZ1, TMEM127, ATP6V1D, RNF150, RPL5, ZNF324, DEFB1, CMC1, HNRNPU, LILRB3, ALG14

Column: uxad037_suppl_supplementary_table_s1a.pdf-87-CASC5
Caption: the pSS group compared with the control group, which are shown in Fig. 1A, **Supplementary Table S1**  Click here for additional data file
Genes (24): KNSTRN, THAP7, RAB2A, PRF1, ACSM5, JUNB, RPA1, DVL2, ZNF473, ZNF84, CFAP418, USP45, UPK3A, MSRA, CLEC4A, PTPRR, NXT1, WDCP, NTRK1, TPTE2, CD93, CD163, SECTM1, SPPL2B

Column: uxad037_suppl_supplementary_table_s1a.pdf-88-RPS6KA2
Caption: the pSS group compared with the control group, which are shown in Fig. 1A, **Supplementary Table S1**  Click here for additional data file
Genes (32): MEAF6, SLC39A7, KAT6A, TNFRSF1A, SLC16A5, NTPCR, RELL1, LHB, SEC61G, THEM4, TAAR5, SLC25A15, MED18, TSNAXIP1, SIM2, LRRC32, UTP6, SH2D4B, SERPINB7, B4GALT1, LSP1, NCR1, BIRC3, DDX55, ATP6V0A1, SMU1, ZNF417, ANO10, LIM2, CCR7, COTL1, SAMD10

Column: uxad037_suppl_supplementary_table_s1a.pdf-89-CS
Caption: the pSS group compared with the control group, which are shown in Fig. 1A, **Supplementary Table S1**  Click here for additional data file
Genes (25): LY6G6F, LRRC61, SUPT20HL2, ZNF165, MAML1, CD70, PIANP, ARL8B, ATP6V1G1, KCNF1, CD83, VAMP4, TSLIG2, SIDT2, MISO1, ARB2A, MECR, PPP1R13L, RHEBL1, NOL9, FNIP2, PRKX, CAPZA1, FBXO28, TAPT1

Column: uxad037_suppl_supplementary_table_s1a.pdf-90-C9orf80
Caption: the pSS group compared with the control group, which are shown in Fig. 1A, **Supplementary Table S1**  Click here for additional data file
Genes (27): NAGS, GPR84, KLF9, SCGB3A2, DMXL2, SERPINF2, PDRG1, ZNF679, SCG5, GAB3, FGGY, TOX2, PLA2G4B, IFI27L1, NUP85, GTF3C1, GTF2H1, TNNT1, AP3S2, RBM44, TEX2, ENTREP3, SNX19, TRRAP, JMJD8, TRIM2, PCNX2

Column: uxad037_suppl_supplementary_table_s1a.pdf-91-TNFRSF10C
Caption: the pSS group compared with the control group, which are shown in Fig. 1A, **Supplementary Table S1**  Click here for additional data file
Genes (30): PRKAA2, SLC7A10, STX1B, PRXL2A, CLEC14A, MYO16, CNPY2, LRRC14, SLC22A23, ZNF426, RER1, DEFB125, MRPS9, ZNF91, ANPEP, LIMA1, USP42, GNA11, TUBA1C, LILRA4, AP1M1, NADK2, PSG6, C2CD4C, BCL2A1, OR2A12, SPPL3, C1QTNF6, SLC6A17, TMEM200A

Column: uxad037_suppl_supplementary_table_s1a.pdf-92-RABL3
Caption: the pSS group compared with the control group, which are shown in Fig. 1A, **Supplementary Table S1**  Click here for additional data file
Genes (30): CERT1, CLEC6A, EXO5, DLG5, MB21D2, GATAD2A, DRAM1, HMMR, TLR1, TEC, INTS8, FKBP15, NR4A2, FBXO22, NFATC3, NGDN, SMAD5, RGS2, LTO1, SLC33A1, MRPS5, NDUFAF5, SAMM50, ZNF750, SIM1, PIK3R2, ACVRL1, COQ2, GABRA6, NMUR1

Column: uxad037_suppl_supplementary_table_s1a.pdf-93-LOC643287
Caption: the pSS group compared with the control group, which are shown in Fig. 1A, **Supplementary Table S1**  Click here for additional data file
Genes (22): MRPS17, NAA40, DHH, CBLN2, PTGFR, FAT2, COQ9, ACTN1, ANO2, RFC4, SOX14, BMP8A, CASP5, SERPINA10, RNF11, DDAH2, AASDHPPT, SORBS1, LARP4, SEC62, TMEM198, MIS18BP1

Column: uxad037_suppl_supplementary_table_s1a.pdf-94-LOC100127937
Caption: the pSS group compared with the control group, which are shown in Fig. 1A, **Supplementary Table S1**  Click here for additional data file
Genes (27): MRPL21, GFRA2, TGS1, LRRCC1, PCNX3, RDH5, ABCG1, NUAK2, ETFA, AKR1A1, HAX1, MFSD1, ARV1, MED9, FAM120AOS, RBBP4, XPO7, RSRC1, ERCC4, ORMDL2, AHDC1, CHST1, GPR158, DCP1B, TEFM, RPL36A, PROS1

Column: uxad037_suppl_supplementary_table_s1a.pdf-95-FLJ42280
Caption: the pSS group compared with the control group, which are shown in Fig. 1A, **Supplementary Table S1**  Click here for additional data file
Genes (28): HOXC10, GALNT12, DHRS13, ZNF770, GRIP2, SGSH, CNDP2, MEI1, MYADM, SFTPA2, AKTIP, PITPNA, ZNF783, ILF3, TLR5, AGPAT4, POFUT1, NCK2, TXNRD1, FANCC, LGI4, CDC42SE1, C9orf43, STX7, IGLL1, IL6ST, SSBP4, SIGLEC12

Column: uxad037_suppl_supplementary_table_s1a.pdf-96-PLD1
Caption: the pSS group compared with the control group, which are shown in Fig. 1A, **Supplementary Table S1**  Click here for additional data file
Genes (28): NT5E, TMEM164, FAM86B1, NPL, SOD3, GTPBP4, LCE1C, DECR1, BIN1, CDT1, NPM3, SMIM11, MRPL32, TCTA, AMIGO1, SMAP2, RNMT, RANBP1, RELA, NT5DC3, THNSL1, GNPAT, TSC22D3, VIT, TNNT3, CD58, JADE2, AIP

Column: uxad037_suppl_supplementary_table_s1a.pdf-97-ASB13
Caption: the pSS group compared with the control group, which are shown in Fig. 1A, **Supplementary Table S1**  Click here for additional data file
Genes (31): ATP5PO, RTN4IP1, INTS9, MAF1, DNAJC10, ITGA1, ABL1, FUT4, HTR7, F2, SYDE1, GORAB, PPP1R3F, ADAT2, UBAP2L, ALDH1A1, MCM4, TIAM2, TOP2B, OR2W3, TM9SF4, RBBP5, GINS3, PRKAR1A, ARFRP1, RNF185, LRRC57, TCL1A, ZSCAN5A, BLOC1S6, SLC45A3

Column: uxad037_suppl_supplementary_table_s1a.pdf-98-EIF2AK4
Caption: the pSS group compared with the control group, which are shown in Fig. 1A, **Supplementary Table S1**  Click here for additional data file
Genes (30): ELK3, WDR35, GRAP, PSMB2, RPAP1, UBQLN1, SLC38A4, RALBP1, SCAF1, PRUNE2, RHOF, RABL2B, MBD3L2, NUDT13, ARPC4, USP16, RAB1B, KLC4, KLHL29, RSF1, PIM1, NAA10, STX2, CAVIN2, DHPS, MIB2, PRKD2, PSMG2, LRFN2, CPEB2

Column: uxad037_suppl_supplementary_table_s1a.pdf-99-THAP4
Caption: the pSS group compared with the control group, which are shown in Fig. 1A, **Supplementary Table S1**  Click here for additional data file
Genes (24): UBASH3B, BRINP3, FAAP20, RTN4RL1, FKBP2, CBLB, ZRSR2, HOXB5, TSPAN33, ARMCX1, TM2D1, PON3, GPSM3, PAXIP1, CIMAP3, FBXL18, KCNK13, IDH2, SERINC3, OAF, HYI, CXorf38, OR1A1, IDI1

Column: uxad037_suppl_supplementary_table_s1a.pdf-100-DNM2
Caption: the pSS group compared with the control group, which are shown in Fig. 1A, **Supplementary Table S1**  Click here for additional data file
Genes (29): CUBN, AURKA, PID1, CMTM1, MTRES1, FTSJ3, APH1A, FAM199X, ARPC1B, PROC, USP11, CENPV, CPQ, UBOX5, TENM4, MAS1, CWF19L2, TMEM109, SH3GL3, CCT2, UQCRH, BATF3, RUNDC3B, COMMD3, ANKRD6, KCNJ13, COL8A2, CES5A, ANXA1

Column: uxad037_suppl_supplementary_table_s1a.pdf-101-DRD2
Caption: the pSS group compared with the control group, which are shown in Fig. 1A, **Supplementary Table S1**  Click here for additional data file
Genes (31): TAGLN, GPR108, SMAP1, CENPL, ARSK, ADNP, PRKCH, KRTCAP2, DCXR, USP3, MED10, PRPF31, HDDC3, ANKHD1, BNC2, VWA7, SIL1, BHLHE40, OSBPL10, NGF, CCDC97, FRAT1, SNRPA, ZNF326, CNOT2, TCF20, ZNF74, OTUB2, CTBP1, MAML3, TSSC4

Column: uxad037_suppl_supplementary_table_s1a.pdf-102-LOC100131658
Caption: the pSS group compared with the control group, which are shown in Fig. 1A, **Supplementary Table S1**  Click here for additional data file
Genes (22): HIF1A, FGD1, AKAP4, PI4KA, WDFY2, PRPF6, PODXL2, PORCN, B3GALNT2, ASNS, PRR16, OBI1, TRPV5, LRFN3, BACH2, SNRPN, MCRIP1, RBM47, ATXN7, JSRP1, TBK1, COX4I1

Column: uxad037_suppl_supplementary_table_s1a.pdf-103-TAS2R4
Caption: the pSS group compared with the control group, which are shown in Fig. 1A, **Supplementary Table S1**  Click here for additional data file
Genes (29): TTBK2, DHRSX, TNMD, BMP1, ACACB, LPAR1, AGAP6, HNRNPM, POTEE, RASL10B, SLC35E1, OR5A1, UBE2G1, PITHD1, DPH6, GOLGA3, TCP1, SSTR2, RIOK2, LMNB1, ZC3H12A, ADCY10, MGST1, PLAC1, TOPBP1, C5orf24, HDLBP, GORASP2, ARL16

Column: uxad037_suppl_supplementary_table_s1a.pdf-104-PSG9
Caption: the pSS group compared with the control group, which are shown in Fig. 1A, **Supplementary Table S1**  Click here for additional data file
Genes (21): SOCS3, CCNB1, HAS3, NPPC, CNOT7, MRPL35, UGT3A2, DCAF12, SCMH1, NDUFA10, ANXA11, SCAPER, TMEM126A, PSTK, ZFP36L2, EPHA8, TSPO, CKS1B, PPP2R3B, GPR150, SPRED2

Column: uxad037_suppl_supplementary_table_s1a.pdf-105-HKR1
Caption: the pSS group compared with the control group, which are shown in Fig. 1A, **Supplementary Table S1**  Click here for additional data file
Genes (28): TERF1, IL21R, RHOQ, ZNF136, TADA3, PMM2, ACTRT2, PACS1, SIX5, PRPF4, TRIM63, CARTPT, REG3A, ELL2, UGT3A1, PNMT, CASQ2, GON4L, ENKUR, CASP6, ITPRIPL2, SRSF9, CTCFL, PALLD, SUSD6, CAVIN4, COA7, SCFD2

Column: uxad037_suppl_supplementary_table_s1a.pdf-106-CPB1
Caption: the pSS group compared with the control group, which are shown in Fig. 1A, **Supplementary Table S1**  Click here for additional data file
Genes (35): WDR91, TICAM1, MRPS22, CYTH1, LRRC75B, TBC1D5, ARL5B, SNX20, ZC2HC1B, MROH8, LPAR6, HNRNPA1, KRT76, RNF125, ZNF474, SYNCRIP, EIF2S2, PRKD3, TDRD10, ZFPL1, UBA6, CCS, ALOX5, SLC6A9, ORC3, ENTR1, C1orf115, ANXA8L1, NEDD8, NCF2, CREB3, ZNF222, NR1H2, TAS2R38, PLAUR

Column: uxad037_suppl_supplementary_table_s1a.pdf-107-LOC441528
Caption: the pSS group compared with the control group, which are shown in Fig. 1A, **Supplementary Table S1**  Click here for additional data file
Genes (25): TSSK4, TNFRSF8, FXYD2, TSLIG3C, NPC1, FIBCD1, OBSCN, CAV1, DIRAS1, NCAN, KRT17, SF3A1, TXNDC11, HIGD1A, INO80, SPNS3, PLLP, SPG7, PLIN2, MON1B, AZIN1, TMEM255B, NSUN4, PCBP1, DCAF13

Column: uxad037_suppl_supplementary_table_s1a.pdf-108-GGT8P
Caption: the pSS group compared with the control group, which are shown in Fig. 1A, **Supplementary Table S1**  Click here for additional data file
Genes (29): ALDH5A1, ABCF3, OLFML2B, CNOT11, SOCS2, AIG1, HRH1, ATXN2, GPR149, ZNF830, CHD8, IL2RA, ZFTRAF1, GTPBP6, ZNF276, POTEG, TSNAX, GMPR2, CATSPER2, DEF8, HDC, IRF2, ZNF606, MILR1, ECPAS, PTCD2, PRSS53, CYTH4, CHMP4B

Column: uxad037_suppl_supplementary_table_s1a.pdf-109-IPF1
Caption: the pSS group compared with the control group, which are shown in Fig. 1A, **Supplementary Table S1**  Click here for additional data file
Genes (32): AP1G2, POLA1, ANKRD36B, TCFL5, EAPP, ADA, CA4, GOLGA6A, ZNF160, ZNF831, EPOP, ARAP3, LCT, RANBP2, ACAP1, GLRX3, RPF2, SPTLC2, KMT5A, FN3KRP, DNAJC28, VAMP3, KIR2DS5, TMEM187, SAMD11, CYTH2, EIF4A3, LHFPL5, PACRG, ACSL4, FITM1, JRK

Column: uxad037_suppl_supplementary_table_s1a.pdf-110-UBE2G2
Caption: the pSS group compared with the control group, which are shown in Fig. 1A, **Supplementary Table S1**  Click here for additional data file
Genes (28): DBH, PLEKHG4, REG4, DONSON, SUSD3, ZFYVE21, TGIF1, PIGQ, KRT8, CCDC89, ARAP1, HAT1, SLIT3, RHOC, DEK, CDK2AP2, SNAPC4, COG8, NINJ2, SLC2A6, GAD1, MED7, GCHFR, OR12D2, AGMAT, HIPK2, TMEM50A, THOP1

Column: uxad037_suppl_supplementary_table_s1a.pdf-111-CAMK1
Caption: the pSS group compared with the control group, which are shown in Fig. 1A, **Supplementary Table S1**  Click here for additional data file
Genes (27): OR5P3, MLYCD, COIL, SEMA5A, GTF2IRD2, F8A2, RAB18, OCLN, CAVIN3, CCNF, GLA, PSG3, SYT8, VPS72, SCRT1, ZNF256, DIAPH1, DCST2, RBM23, LYRM7, GSPT1, FKBP9, ATP8A2, IRAK3, DNAJA2, TXLNG, BUB3

Column: uxad037_suppl_supplementary_table_s1a.pdf-112-ZNF544
Caption: the pSS group compared with the control group, which are shown in Fig. 1A, **Supplementary Table S1**  Click here for additional data file
Genes (26): SKA2, DOCK4, HNRNPH3, ILDR1, NAIF1, ZNF189, LRMDA, DYRK4, SNX33, ARCN1, FXYD6, NOP58, RAP2C, BUB1B, SPATA2L, ERGIC2, DALRD3, USP8, COPS8, LOC441239, LAMP5, KCNAB2, FAM76A, TMEM240, PPM1G, EFS

Column: uxad037_suppl_supplementary_table_s1a.pdf-113-ACPP
Caption: the pSS group compared with the control group, which are shown in Fig. 1A, **Supplementary Table S1**  Click here for additional data file
Genes (34): AADACL2, OR2A42, NIBAN2, ZCCHC14, ATL3, OOSP2, ITGA5, CCZ1B, SRGAP3, RBMS2, BAZ1A, MKNK1, PEX14, GRB14, GNPTAB, RARRES2, ZIC2, CST7, GRM6, TAF4, RPL3, TBC1D17, VASP, GALNTL6, CTTN, PANX2, CNEP1R1, CXCR5, ZNF41, RAB3D, ARB2A, MYO3B, NAF1, SCLT1

Column: uxad037_suppl_supplementary_table_s1a.pdf-114-TMEM43
Caption: the pSS group compared with the control group, which are shown in Fig. 1A, **Supplementary Table S1**  Click here for additional data file
Genes (26): MORC3, ITK, OAT, CDK5, ALG11, BRF1, OR2T5, RYR3, CEP295, NANOS1, FAM167B, MRPL34, TGM3, RSRP1, SLC38A6, PSMC3, AMPD3, STK11IP, TMEM40, ARG2, AKR1C4, SPRYD3, CD101, AMFR, ANKZF1, PRKACA

Column: uxad037_suppl_supplementary_table_s1a.pdf-115-ZNF776
Caption: the pSS group compared with the control group, which are shown in Fig. 1A, **Supplementary Table S1**  Click here for additional data file
Genes (30): NFATC2, IFT57, CLIC1, DLX2, ANKRD33, RAPGEFL1, KDSR, TAFA4, PTGER1, DNAJC22, EN2, SGK1, MPP1, IGF1, ATP5MK, REX1BD, RPS19BP1, CLPTM1L, SPRY1, TNPO3, SNUPN, TNNI3K, FYB1, OR5B3, DGCR2, ARAP1, LILRB2, ATP6V1E1, GRN, OR10J1

Column: uxad037_suppl_supplementary_table_s1a.pdf-116-LOC100130840
Caption: the pSS group compared with the control group, which are shown in Fig. 1A, **Supplementary Table S1**  Click here for additional data file
Genes (23): ASMTL, EXD3, TRIM46, KLRG1, RAB33A, H4C14, SOS2, P2RX3, PRKACB, VPS28, SH3BP5L, VPS50, DRC12, C1orf116, RAPGEF1, SOSTDC1, DERPC, MRPS26, PAIP2B, RUBCNL, PPFIA1, NEDD4, DPPA2

Column: uxad037_suppl_supplementary_table_s1a.pdf-117-LOC389740
Caption: the pSS group compared with the control group, which are shown in Fig. 1A, **Supplementary Table S1**  Click here for additional data file
Genes (29): GJD4, CBX3, LYPLA1, KTI12, DNAJB12, RASSF7, RBFOX2, PPP1R14B, LHX8, TIRAP, NLRX1, UGT2B7, C19orf53, NEURL1, CAB39, TOMM5, ALMS1, CSAD, PRDM8, TIMM44, IDO2, RPL27, ARHGEF7, ISL2, PRKCQ, BCL7C, OR8B4, TXNDC17, GSTM4

Column: uxad037_suppl_supplementary_table_s1a.pdf-118-SLC25A37
Caption: the pSS group compared with the control group, which are shown in Fig. 1A, **Supplementary Table S1**  Click here for additional data file
Genes (30): PHRF1, BAX, BLTP3A, DOCK2, RSPO3, MICAL2, OR51T1, SART3, TGM1, CRYGN, SDHAF1, CACNA2D4, GRIPAP1, GART, WDR55, CKB, IFNAR1, TRAP1, IL4I1, PITX1, GPHRA, WWOX, HDAC3, CXCL9, WDR46, SYTL4, CMKLR1, GRIP1, OR2L3, OR2M7

Column: uxad037_suppl_supplementary_table_s1a.pdf-119-RALGPS1
Caption: the pSS group compared with the control group, which are shown in Fig. 1A, **Supplementary Table S1**  Click here for additional data file
Genes (26): DBI, DRAXIN, PPP1R16B, ZNF80, VPS4B, GIPC3, PRLR, INSYN1, EDEM3, RASGEF1A, OARD1, KRTAP13-4, TECRL, RIF1, ACD, CLTCL1, UBE2D4, ZC3H4, IL17D, CCNA2, RTL8C, ZNF124, FAM133B, PHB1, SH3BGRL, TUBA1A

Column: uxad037_suppl_supplementary_table_s1a.pdf-120-C7orf42
Caption: the pSS group compared with the control group, which are shown in Fig. 1A, **Supplementary Table S1**  Click here for additional data file
Genes (28): SRP68, VPS8, MSRB3, TBC1D22A, CAND2, TPRN, WDR87, OSMR, ZNF555, BFSP2, ZNF69, RPIA, LEF1, SULT2A1, MSR1, RPS6, RAB11FIP3, SUMF2, ZNF596, FBXL4, CCDC85B, BCL2L2, NLRC5, SUCO, ZNF518B, CORO7, COA4, OR1D5

Column: uxad037_suppl_supplementary_table_s1a.pdf-121-LOC100130750
Caption: the pSS group compared with the control group, which are shown in Fig. 1A, **Supplementary Table S1**  Click here for additional data file
Genes (23): RBMY1A1, CCIN, DUXA, PRKCZ, MCUR1, EPHB1, FLT3LG, APOL6, R3HDML, RBM12, FGF1, MACROH2A2, C4A, SPEN, MRPS18C, REXO2, TRIP10, TMED2, TMEM126B, PSD4, STAM, TCP11L2, GRAMD1A

Column: uxad037_suppl_supplementary_table_s1a.pdf-122-SNRPF
Caption: the pSS group compared with the control group, which are shown in Fig. 1A, **Supplementary Table S1**  Click here for additional data file
Genes (30): KCNMA1, RELL2, CCDC74B, LAMB3, SLC66A2, RPL30, MMP11, STK25, AMOT, ARRDC2, FBXO5, P2RY6, NUDT10, ARL6IP6, SETDB2, DCC, MAP2K4, CLDN10, LGALS14, EIF4G1, TXNIP, ZNF554, KCNT1, ABHD15, EPB42, ME1, CD99, CDC26, HSD17B7, EPHA4

Column: uxad037_suppl_supplementary_table_s1a.pdf-123-CLRN2
Caption: the pSS group compared with the control group, which are shown in Fig. 1A, **Supplementary Table S1**  Click here for additional data file
Genes (24): RDH10, GSTK1, TAF1, E2F3, ARID3A, PHF8, ITPRIP, SACK1G, TASP1, HSPBP1, SYCE1L, S100A1, MTHFR, DHFR2, DUSP15, KIR2DL3, OR13C8, RNASE4, ZNF549, HPRT1, FAM13A, HDGFL3, CRCP, BCL7B

Column: uxad037_suppl_supplementary_table_s1a.pdf-124-SURF2
Caption: the pSS group compared with the control group, which are shown in Fig. 1A, **Supplementary Table S1**  Click here for additional data file
Genes (25): TDRD12, QTRT2, ST14, HEYL, TMEM190, TMEM91, TOP1, FLOT1, FKBP3, DGCR6L, SGMS1, SMARCD3, FTO, GLB1L2, ATF1, PPBP, GDE1, BNIPL, KMT2A, NSF, SPMIP5, TESK1, SAXO4, MSMO1, PMPCA

Column: uxad037_suppl_supplementary_table_s1a.pdf-125-REST
Caption: the pSS group compared with the control group, which are shown in Fig. 1A, **Supplementary Table S1**  Click here for additional data file
Genes (26): RASGRP3, EEF1B2, HPGD, MOB3A, DGKE, ZNF668, RASA2, KCNE4, CDR2, RPP25, PARP16, KMT5B, COX15, DNAJB2, PLCG2, ATG14, RGS10, OR10A4, CARHSP1, DAPP1, MFF, CLDN16, H6PD, ZBTB14, FAM47A, PPIP5K1

Column: uxad037_suppl_supplementary_table_s1a.pdf-126-LOC100133800
Caption: the pSS group compared with the control group, which are shown in Fig. 1A, **Supplementary Table S1**  Click here for additional data file
Genes (25): RALGDS, OCEL1, OXCT2, NDUFAF7, FPR3, KLK10, PKD2L1, CASP9, QRFP, NOP10, CCDC138, TDRD9, CACTIN, PLEKHA7, SIVA1, GNPTG, ABCF1, WNT6, NIF3L1, MSANTD3, TRIM60, SSUH2, TENM1, SQSTM1, HS3ST1

Column: uxad037_suppl_supplementary_table_s1a.pdf-127-GTF2A2
Caption: the pSS group compared with the control group, which are shown in Fig. 1A, **Supplementary Table S1**  Click here for additional data file
Genes (28): RPUSD2, CYFIP1, EIF4ENIF1, RRP8, TMEM120A, RAMAC, FARSB, SLX4IP, SLC5A10, SERF1B, P2RX7, USP54, KCNA1, PDE4B, H1-0, SCAMP5, SLC22A15, PSMD3, FAM133A, DLX1, EIF2B1, BEST3, CTSO, PRCP, KRT18, SMC1A, FGF6, RALGAPB

Column: uxad037_suppl_supplementary_table_s1a.pdf-128-SCAND2
Caption: the pSS group compared with the control group, which are shown in Fig. 1A, **Supplementary Table S1**  Click here for additional data file
Genes (28): SLC25A51, TMEM108, GP9, RTBDN, HAUS1, XPO4, GLI1, GSTA2, DAPK1, CDAN1, TRIM10, CACNA1D, NABP2, NUTM1, REM2, MAST4, ARHGAP32, TPD52, NUDCD2, ZNF148, SLC7A13, DCTN3, USP21, TMEM185A, H4C1, LRG1, EVC, PDHA2

Column: uxad037_suppl_supplementary_table_s1a.pdf-129-PDSS2
Caption: the pSS group compared with the control group, which are shown in Fig. 1A, **Supplementary Table S1**  Click here for additional data file
Genes (29): IL4R, LAPTM5, CDK5RAP1, SLCO1B1, ZNF695, GTF3C3, HYLS1, MSI2, CLN8, CCDC149, PTGES3, OXLD1, BRPF1, PROP1, STAT5B, MAP3K2, NUBPL, SEC14L4, XPOT, INTS6, IL1RAP, ODAD3, MYL2, TTLL11, HCLS1, AKIRIN1, KIAA0232, EFHD2, TESK2

Column: uxad037_suppl_supplementary_table_s1a.pdf-130-CPT2
Caption: the pSS group compared with the control group, which are shown in Fig. 1A, **Supplementary Table S1**  Click here for additional data file
Genes (30): STRADB, TMEM9, CLDN18, PPARGC1B, LYSMD4, EXOSC5, P2RY2, SLC66A3, ANKRD10, ZXDA, DCTN4, PVR, PSKH2, TBC1D32, MAPKAPK5, NVL, IFNG, ZCCHC12, MAP2K3, MPDU1, ASAP3, AUP1, NDUFV3, YIPF6, SAR1B, IQCK, MAN2B1, IMP3, BZW1, PAIP1

Column: uxad037_suppl_supplementary_table_s1a.pdf-131-PREX1
Caption: the pSS group compared with the control group, which are shown in Fig. 1A, **Supplementary Table S1**  Click here for additional data file
Genes (30): EXTL1, BCKDHA, BRD3, E2F4, GIMAP5, TXNRD2, TBC1D2, KRTAP5-3, NFE2, NR2F6, DRICH1, PREP, MYH7B, POP7, SLITRK1, UGT1A1, ANKRD53, SLC4A10, RNF126, DGKB, P2RX4, TNP2, ANAPC7, TPH2, PAM, GPS2, SAE1, DDX31, BST1, KRTAP10-3

Column: uxad037_suppl_supplementary_table_s1a.pdf-132-LILRA1
Caption: the pSS group compared with the control group, which are shown in Fig. 1A, **Supplementary Table S1**  Click here for additional data file
Genes (27): CST6, CPSF4L, OGFOD2, ECM2, MGAM, ARL4C, DDRGK1, OR2A4, EIF3B, PLEKHS1, ACTR3, FNBP1, WDR36, ZNF630, CSNK2A1, DYNLT2B, MKRN1, PARD6B, INTS11, KDM6B, MYEF2, GLIPR1L2, TDP2, RAB34, C18orf32, GNB4, ZMYND11

Column: uxad037_suppl_supplementary_table_s1a.pdf-133-CRISP1
Caption: the pSS group compared with the control group, which are shown in Fig. 1A, **Supplementary Table S1**  Click here for additional data file
Genes (25): G3BP2, NETO2, RAMP1, RBL2, RBMY1D, H3C13, GPR45, CCR2, EPB41L2, HECTD3, U2AF2, DEXI, HP, OAZ2, GLTP, MCHR2, DISP1, CACNG3, CABCOCO1, IRAG1, TRIAP1, CRMP1, PGS1, EGLN3, COX5A

Column: uxad037_suppl_supplementary_table_s1a.pdf-134-ASL
Caption: the pSS group compared with the control group, which are shown in Fig. 1A, **Supplementary Table S1**  Click here for additional data file
Genes (29): S100PBP, SNRPD1, TRMT1L, CD2AP, TSHZ2, PSMD2, NICOL1, FAU, PGPEP1, LELP1, P2RX1, DOCK8, ZNF804B, ARF6, CBLL1, CELA3A, UNKL, RNFT2, CDH8, BLOC1S3, B3GALT1, CLDN7, BCDIN3D, FCMR, GSS, AGAP3, FXYD5, ZBTB38, CALY

Column: uxad037_suppl_supplementary_table_s1a.pdf-135-PDZK3
Caption: the pSS group compared with the control group, which are shown in Fig. 1A, **Supplementary Table S1**  Click here for additional data file
Genes (36): CCNYL1, CRYM, KLF2, UBL3, COX6A1, ATP5MF, LRRC18, ADORA1, ABHD17B, MXD3, SLC3A2, IKZF3, SPCS3, HIKESHI, VPS26A, GET4, NOP14, MMP27, SLC36A1, ABHD2, DPM3, SCNN1D, PTBP1, SRRM2, TRIR, MANBAL, ATN1, IPO11, SOX3, PLA2G4D, RGL3, TNS1, BPHL, MRI1, VPS13D, PARPBP

Column: uxad037_suppl_supplementary_table_s1a.pdf-136-FLNB
Caption: the pSS group compared with the control group, which are shown in Fig. 1A, **Supplementary Table S1**  Click here for additional data file
Genes (22): CSTPP1, TIGD2, TMED9, DGAT1, PCBP4, PTPN20, XKR9, CRYZL1, ASXL1, ZNF717, ACAA2, ASXL3, CEP192, SLC10A3, DUSP8, TMEM250, POTEH, TENT4A, POLD3, COQ5, IGF2BP1, TBR1

Column: uxad037_suppl_supplementary_table_s1a.pdf-137-LOC729375
Caption: the pSS group compared with the control group, which are shown in Fig. 1A, **Supplementary Table S1**  Click here for additional data file
Genes (26): ABCC9, PAX9, CACNG6, GSTM1, MAP2K5, PAX3, PGAM1, IL12RB2, HAGH, IL36RN, JPH2, MGMT, VCL, GINS4, MLLT6, APC, LGALS7B, CHURC1, SGO2, DERA, NLRP10, LSG1, PCDHB14, HNRNPC, UBE2O, ZNF350

Column: uxad037_suppl_supplementary_table_s1a.pdf-138-LOC731196
Caption: the pSS group compared with the control group, which are shown in Fig. 1A, **Supplementary Table S1**  Click here for additional data file
Genes (30): PTPN22, ATP8B2, RNASEH1, CYYR1, CADM4, LYZL1, ZNF226, RCL1, LDOC1, USP6, MMP8, KCNK17, DRG1, CAPNS2, NENF, UNC13A, ZNHIT2, OR51M1, COX20, RNF123, HIBADH, SPC24, TNFAIP3, GPR12, ASGR2, MFN2, PWWP2B, TIA1, PLA2G12A, BSCL2

Column: uxad037_suppl_supplementary_table_s1a.pdf-139-C1orf201
Caption: the pSS group compared with the control group, which are shown in Fig. 1A, **Supplementary Table S1**  Click here for additional data file
Genes (26): NDUFA11, MEPCE, ATG4B, ZFP90, EAF2, ZNF639, ATG10, KRTAP9-9, LMO7, MRPL45, SPATA6, KCNB1, RIMBP3, DPP7, XRCC1, EAF1, MTMR14, RORC, PATE2, HTR2B, ST6GALNAC3, TMEM236, RAPH1, DUSP29, MYC, MAGEB3

Column: uxad037_suppl_supplementary_table_s1a.pdf-140-FLJ20718
Caption: the pSS group compared with the control group, which are shown in Fig. 1A, **Supplementary Table S1**  Click here for additional data file
Genes (31): MACO1, C10orf62, NCLN, TNKS2, TSPAN16, STAMBPL1, ST3GAL6, MED14, ZFP64, IL25, ZNF669, VPREB1, LCA5, PRY2, MTMR6, SLC2A9, CXCL14, MMP19, C1GALT1C1, TIMMDC1, QTGAL, RP1L1, TSPYL4, MTX1, OLIG3, S100A7A, FUZ, TATDN3, GCSAML, ZNF584, NLRP1

Column: uxad037_suppl_supplementary_table_s1a.pdf-141-LOC145814
Caption: the pSS group compared with the control group, which are shown in Fig. 1A, **Supplementary Table S1**  Click here for additional data file
Genes (26): BAGE, FCGRT, NAA30, INHBB, PCDHGB1, PPP1R36, GANAB, CARS2, SEC11A, DGKA, OTUD5, FAM170B, AMY2B, METTL1, RMDN1, MORC1, ISY1, SPA17, SLC29A1, ANKLE1, CXCL11, CDIN1, GID4, FAM32A, TTC32, ARHGDIG

Column: uxad037_suppl_supplementary_table_s1a.pdf-142-LOC100129759
Caption: the pSS group compared with the control group, which are shown in Fig. 1A, **Supplementary Table S1**  Click here for additional data file
Genes (23): ZNF749, RAP2B, SYNJ1, KLF11, CCDC87, MMP25, ANXA3, TSPAN5, PLA2G7, ADAM23, ZP2, GPN2, LYPD6, EHD2, YJU2B, TLR2, GPR61, DAPK2, CCDC127, APRT, MSL2, RHOH, S100A8
